Paper: PMC12835012
Gene lists read by software from the paper's tables and supplementary files (Rummagene). Names were converted to human gene symbols, whatever the organism studied; row order is not kept.

Column: 41598_2025_33214_MOESM1_ESM.xlsx-1-methoxycanthin-6-one-Common_name; 41598_2025_33214_MOESM1_ESM.xlsx-vanillic_acid-Common_name
Genes (99): ACE ACHE ADA AKR1B1 AKR1C3 ALB ALK AMPD3 APEX1 AURKB BCL2L1 CA1 CA12 CA13 CA14 CA2 CA3 CA4 CA5A CA5B CA6 CA7 CA9 CASP3 CDA CNR2 COMT CPA1 CTBP2 DPP4 DTYMK ECE1 ELANE ERN1 ESR1 ESR2 FABP3 FABP4 FABP5 FBP1 FTO FUCA1 FUT7 FYN GGH GPR17 GRM2 HMGCR HSP90AA1 IDO1 IGF1R KDM2A KDM3A KDM4A KDM4C KDM4E KDM6B KMO LAP3 LCK LDHA LDHB LIG1 MAOA MAOB MCL1 MIF MME MMP1 MMP2 MMP8 MMP9 NAALAD2 NGFR OGA PIN1 PLA2G4B PLAU POLA1 POLB PTPRB RXRA RXRB RXRG SERPINE1 SHBG SLC13A5 SLC16A1 SLC29A1 SQLE SRD5A2 ST14 TBXAS1 TPMT TRPM8 TTR TUBB1 TYMS TYR

Column: 41598_2025_33214_MOESM1_ESM.xlsx-2_6-dimethoxybenzoquinone-Common_name
Genes (64): ABCB1 ACE ACHE AKR1B1 ALOX5 AOC3 APEX1 BCHE CA12 CA14 CA2 CA4 CA5B CA6 CA7 CA9 CASP3 CASP4 CASP6 CASP7 CASP9 CDC25B CES2 CHRM1 CHRM3 CYP19A1 CYP2A6 CYP2C19 CYP2C9 CYP2D6 CYP3A4 EPHX1 ESR2 GSK3B HMOX1 IDO1 KAT2B KDM4A KDM4B KDM4C KDM5B KDM5C KDR MALT1 MCL1 MKNK1 MME MPEG1 NAMPT NISCH PADI1 PADI2 PADI3 PADI4 PLA2G2A PTGS2 PTPRC SIGMAR1 SIRT2 SIRT3 SOAT1 TYMP TYMS XIAP

Column: 41598_2025_33214_MOESM1_ESM.xlsx-4-hydroxybenzaldehyde-Common_name
Genes (96): ABAT ACHE ADORA3 ADRA2A ADRA2B ADRA2C ADRB3 AKR1C1 AKR1C2 AKR1C3 ALB ALDH2 ALDH5A1 ALK ALOX15 ALOX5 AR BCL2 BCL2L1 CA1 CA12 CA13 CA14 CA2 CA3 CA4 CA5A CA5B CA6 CA7 CA9 CDK1 CES1 CES2 CFTR CHRM1 CHRM2 CHRM3 CLK1 CNR1 CNR2 COMT CRHR1 DAO DPP4 DRD3 DYRK1A DYRK1B ELANE ERN1 ESR1 ESR2 ESRRG F3 FASN FUT7 GPR35 GSK3B GSTA1 HSD17B1 HSD17B2 HSD17B3 HTR2B HTR2C HTR6 IDO1 IGF1R KDM4E LDHA LDHB MAOA MAOB MCL1 MPO MTNR1A PARP1 PTGDR2 PTGS1 PTGS2 PTPN1 RARB RARG SERPINE1 SHBG SLC6A2 SLC6A3 SLC6A4 SQLE SRD5A2 STS TAAR1 TACR2 TRPA1 TTR TYMS TYR

Column: 41598_2025_33214_MOESM1_ESM.xlsx-4-hydroxybenzoic_acid-Common_name
Genes (100): ABAT ACHE AKR1C1 AKR1C2 AKR1C3 ALB ALDH5A1 ALK ALOX12 ATIC AURKB AXL BCL2L1 CA1 CA12 CA13 CA14 CA2 CA3 CA4 CA5A CA5B CA6 CA7 CA9 CES2 CLK1 CNR1 CNR2 COMT CTBP2 DAO DPP4 DYRK1A DYRK1B EGFR ELANE ENPEP ERN1 ESR1 ESR2 FABP3 FABP4 FASN FBP1 FUT7 FYN GPR35 GRM2 GSK3B HCAR2 HDAC6 HDAC8 HSD17B1 HSD17B3 HTR3A IGF1R KDM4A KDM4E KDR KMO LAP3 LCK LDHA LDHB MAOA MAOB MCL1 MET MMP1 MMP2 MMP8 MMP9 MTNR1A NEK2 NMUR2 PARP1 PIN1 PLA2G2D PLA2G4A PLA2G4B POLB PPARG PTGS1 PTGS2 PTK2 PTPRB PTPRC RARA RARB RARG SERPINE1 SLC6A2 SQLE SRC SRD5A2 TLR4 TTR TYMS TYR

Column: 41598_2025_33214_MOESM1_ESM.xlsx-acetylamarolide-Common_name
Genes (94): ABCB1 ABCC9 ADAM17 ADK ADORA1 ADORA2A ADORA3 AKT1 AXL BACE1 BACE2 CA12 CASP3 CASP8 CCR1 CDC25A CDK1 CDK2 CFD CHEK1 CTSB CTSL CTSS CTSV CYP51A1 DYRK1A EGFR FKBP1A HDAC1 HDAC6 HMGCR HSD11B1 ICMT JAK1 JAK2 JAK3 KCNH2 KDR LIPA LRRK2 LTA4H MAP2K1 MAP2K2 MAPK1 MAPK14 MAPK8 MDM2 MERTK MET MMP1 MMP3 MMP9 NPY5R OPRK1 OPRL1 OPRM1 P2RX7 PDE10A PDE1C PDE3A PDE3B PDE4B PDE4C PDE4D PDE5A PDE7A PDE9A PER2 PFKFB3 PIK3CA PIK3CB PIK3CD PIK3CG PIM1 PIM2 PLA2G7 PPM1B PPP1CA PPP1CC PPP5C PRKCA PRKCB PSEN1 PTPN1 PYGL SCN9A SRC SSTR3 TKT TRPV1 TYMS TYRO3 VDR VHL

Column: 41598_2025_33214_MOESM1_ESM.xlsx-Buddlenol-Common_name
Genes (100): ABCB1 ABCC1 ABCG2 ABL1 ADAM17 ADORA2A AURKA AURKB BTK CA13 CA2 CA3 CA5A CA5B CA6 CAPN1 CCNT1 CCR1 CCR3 CDC7 CDK1 CDK2 CDK4 CNR1 CNR2 CSF1R CTSB CYP3A4 DDOST DPP4 EPHA2 EPHX2 F2R FANCF FKBP1A FKBP1B FKBP4 FKBP5 FLT3 FYN GABRA5 IGF1R IKBKB IKBKE IRAK4 LCK MAP2K1 MAP3K13 MAPK8 MDM2 MKNK2 MMP8 MMP9 MTOR OPRD1 OPRM1 PAK1 PDE2A PDE4B PDGFRA PDGFRB PGK1 PIM1 PIM2 PIM3 PPP3CA PRKCA PRKDC PTGES PTGS1 PTGS2 PTK6 PTPN1 PTPN2 PTPRA RAF1 REN RET S1PR1 S1PR2 S1PR3 SBK1 SCARB1 SF3B3 SLC28A2 SSTR1 SSTR2 SSTR3 SSTR4 SSTR5 STAT3 SYK TACR2 TAOK2 TBK1 TOP1 TRIM24 TYMS VRK2 YES1

Column: 41598_2025_33214_MOESM1_ESM.xlsx-cabralealactone-Common_name
Genes (97): ACHE ADORA1 AKT1 AR AURKB AVPR1A AVPR2 BCL2 BRD2 BRD3 BRD4 CA1 CA2 CA9 CAMK2D CCKBR CCR2 CD38 CDC25A CDK8 CHRM1 CHRNA7 CTRC CTSS CYP17A1 CYP19A1 CYP2C9 F2 F2R FASN GCGR GCK HDAC1 HDAC4 HDAC6 HDAC8 HMGCR HRH1 HRH3 HRH4 HSD11B1 HSD17B3 HSD3B1 JAK1 JAK2 JAK3 KCNH2 KDR MAPK10 MAPK14 MAPKAPK2 MCHR1 MCL1 MTNR1A MTNR1B NAMPT NPY5R NR3C2 OPRD1 OPRK1 OPRM1 OXTR PAM PARP1 PDE10A PDE3A PDE3B PDPK1 PGR PIK3CA PIK3CB PIK3CD PIK3CG PIM1 PPARD PPID PPM1B PPP1CA PPP1CC PRKCA PRSS1 PTGDR2 PTPN1 QPCT ROCK2 RPS6KA3 SCN9A SIRT2 SPHK2 SRD5A1 STAT3 STS TNKS TRPV1 TSPO UGT2B7 VDR

Column: 41598_2025_33214_MOESM1_ESM.xlsx-Canthin-6-one-Common_name
Genes (90): ADORA2A APP BDKRB2 CA1 CA12 CA13 CA14 CA2 CA3 CA4 CA5A CA5B CA6 CA7 CA9 CDC25B CDK5 CES1 CES2 CHEK1 CLK1 CNR1 CREBBP CTSB CTSC CTSF CTSH CTSK CTSS CYP11B1 CYP11B2 CYP17A1 CYP19A1 CYP1A2 CYP2A6 DAO DNMT3A DYRK1A EGFR EIF2AK2 EP300 EPHB3 EPHX1 FADS1 FLT3 GCK GLI1 GLI2 GRM2 GRM4 GSK3B HMOX1 HSD17B3 HSP90AB1 HTT IDO1 JUN KAT2B MAOB MAP3K11 MAP3K9 MCHR1 MGLL MIF MPO MST1R MYLK NOS1 NOS2 NOS3 P2RX7 PABPC1 PARP1 PARP2 PDGFRB PIK3CA PIK3CB PRKCB PTPN1 RGS4 RPS6KB1 TAAR1 TBXAS1 TNKS TNKS2 TOP2A USP10 USP13 WEE1 XPO1

Column: 41598_2025_33214_MOESM1_ESM.xlsx-chasmanine-Common_name
Genes (98): ADRB1 ADRB2 ADRB3 AGL AHCY ALPL BACE1 BRD4 CA2 CACNA1G CCR1 CCR3 CCR9 CDC25A CDC25B CDC25C CDK2 CHRM1 CHRM2 CHRM3 CHRM4 CHRNA4 CREBBP CTSD DPP7 DPP8 DRD1 DRD4 DRD5 EBP F2 FLT3 FUCA1 FUCA2 GAA GANAB GANC GBA1 GBA2 GLA GLB1 GSK3B HDAC1 HDAC6 HRH4 HSP90AB1 HTR1A HTR1D HTR3A HTR4 IKBKB KCNJ1 LRRK2 MAN1B1 MAN2A1 MAN2B1 MAPK9 METAP2 MGAM MMP1 MMP12 MMP13 MMP7 MMP8 MTAP NMT1 NOS1 NOS3 NUDT1 OPRL1 P2RX7 PABPC1 PARP1 PDE10A PDE11A PDE5A PIK3CA PLA2G4A PNP PTGER2 PTGER3 PTGER4 SCN9A SI SLC18A2 SLC47A2 SLC5A1 SLC5A2 SLC5A4 SLC6A1 SPHK1 SPHK2 TLR9 TOP2A TRPV3 TTL UGCG YARS1

Column: 41598_2025_33214_MOESM1_ESM.xlsx-Chlorogenic_acid-Common_name
Genes (100): ABCB1 ACE ACLY ACP1 AKR1B1 AKR1B10 AKR1C2 AKR1C3 AKR1C4 ALDH2 ALOX5 AMPD3 AMY2A APP BACE1 BCHE CA1 CA12 CA13 CA14 CA2 CA4 CA5A CA5B CA6 CA7 CA9 CASP1 CASP2 CASP3 CASP6 CASP7 CASP8 CLK1 DYRK1A DYRK1B ECE1 EDNRA EGFR ELANE ENPEP ERBB2 F2 FOLH1 FPGS FUCA1 GRIK2 GRIK3 HCAR2 HDAC1 HDAC2 HDAC3 HDAC6 HMGCR HPRT1 IGF1R IKBKB INSR KDR LCK MAOB MAPK1 MET MGLL MME MMP1 MMP12 MMP13 MMP14 MMP16 MMP2 MMP8 MMP9 NAALAD2 NEU2 NEU3 NEU4 NRP1 PDE1B PDE4D PDE5A PDE9A PIK3CG POLA1 POLB PRKCA PRKCD PRSS1 PTGS1 PTPN22 PYGL PYGM SLC37A4 SLC5A2 SLC6A2 SRC TMPRSS15 TYMS TYR YARS1

Column: 41598_2025_33214_MOESM1_ESM.xlsx-Conidendrin-Common_name
Genes (99): ABCG2 ABL1 ADORA2A ADRA2A ADRA2B AKR1C3 ALPL AURKB BACE2 BRAF CA12 CA14 CA7 CACNA1C CAPN1 CDK1 CDK2 CDK4 CHEK1 CISD1 CLK1 CSNK1G1 CYP19A1 CYP24A1 CYP27A1 CYP2C19 CYP2C9 CYP3A4 DCTPP1 DNM1 DYRK1A DYRK1B EDNRA EDNRB EHMT2 EPHB4 ERN1 ESR1 ESR2 GCGR GRK2 GSK3B HSD17B1 HSD17B2 HSP90AA1 HTR7 ILK JAK1 JAK2 KDM1A LNPEP LYPLA1 LYPLA2 MAOA MAOB MAP2K1 MAPKAPK2 MMP14 MMP15 MMP16 MMP2 MMP26 MMP3 MTOR NEK1 NOX4 NR1H2 NR1H3 NR1H4 NR3C1 NR3C2 PIK3CA PIK3CG PIM2 PIM3 PITRM1 PLA2G7 POLA1 PPARD PPARG PRKCZ RAF1 ROCK1 RPS6KA1 RPS6KA5 SERPINE1 SGK1 SHBG SLC6A2 SLC6A3 SYK TKT TOP1 TRPM8 TYMS TYR UPP1 WEE1 YWHAG

Column: 41598_2025_33214_MOESM1_ESM.xlsx-ferulic_acid-Common_name
Genes (98): ABCB1 ABCG2 ACE ACLY ADORA1 ADORA2A ADORA2B AHR AKR1B1 AKR1B10 AKR1C4 ALOX15 ALOX5 ALPL AMPD3 APP BACE1 CA1 CA12 CA13 CA14 CA2 CA3 CA4 CA5A CA5B CA6 CA7 CA9 CPA1 CTNNB1 CYP1A1 CYP1A2 CYP1B1 CYP2C19 CYP2C9 CYP3A4 DYRK1A DYRK1B DYRK2 ECE1 EDNRA EGFR EGLN1 ELANE EP300 ESR1 ESR2 F2 F3 FBP1 FOLH1 FTO FYN GLO1 GRK6 HSD11B1 HSD17B1 HSD17B2 KDM4A KDM4C KDM4E KMO LCK MAOA MAOB MAPK1 MAPK8 MAPT MET MIF MME MMP1 MMP2 MMP9 MPI NFE2L2 NGFR NOS2 NQO2 P2RX3 PARP1 PRKCE PTGS1 PTGS2 PTPN1 RELA REN SLC13A5 SLC16A1 SLC6A2 STAT3 TLR4 TLR9 TOP2A TTR TUBB1 TUBB3

Column: 41598_2025_33214_MOESM1_ESM.xlsx-gallic_acid-Common_name
Genes (100): ABAT ACHE ADRA1A ADRA1D ADRA2A ADRA2B ADRA2C ADRB1 ADRB2 AKR1C1 AKR1C2 AKR1C3 ALB ALDH5A1 ALK AURKB AXL BCL2 BCL2L1 CA1 CA12 CA13 CA14 CA2 CA3 CA4 CA5A CA5B CA6 CA7 CA9 CDK2 CLK1 CNR1 CNR2 COMT CRHR1 CYP19A1 DAO DPP4 DRD2 DRD3 DYRK1A DYRK1B EGFR ELANE ERN1 ESR1 ESR2 FASN FOLH1 FTO FUT7 FYN GPR35 GRM2 HSD17B1 HTR3A IDO1 IGF1R KDM3A KDM4A KDM4C KDM4E KDM6B KDR LCK LDHA LDHB MAOA MAOB MCL1 MET MVD NEK2 OPRM1 PARP1 PLA2G4B POLA1 POLB PTGS1 PTGS2 PTK2 PTPN1 RARB RARG RXRA RXRB RXRG SERPINE1 SLC29A1 SQLE SRC SRD5A2 STS TPMT TTR TUBB1 TYMS TYR

Column: 41598_2025_33214_MOESM1_ESM.xlsx-l-quebrachitol-Common_name
Genes (71): ABCB1 ACE ACHE ADA AKR1B1 AR CA1 CA12 CA2 CA4 CA9 CASP3 CDA CDC25A CDC25B CPA1 CPT1A CYP19A1 CYP51A1 DAO DPP4 ESR1 ESR2 FBP1 FGF1 FGF2 FOLH1 FUCA1 GBA1 GGH GPBAR1 HCAR2 HEXA HEXB HMGCR HPSE HSD11B1 HSD17B3 HSP90AA1 JMJD1C KDM2A KDM4E KDM5A KDM5C LIG1 MGAM NAALAD2 NPC1L1 NR1H3 NR1H4 NR1I3 OGA P4HTM PHF8 POLA1 PPM1B PPP1CC PRKCD PTGS1 PTPN1 PTPRB PYGB PYGL PYGM SHBG SHH SI TLR4 TRPM8 UGT2B7 VEGFA

Column: 41598_2025_33214_MOESM1_ESM.xlsx-neoquassin-Common_name
Genes (92): ABCC9 ADORA2A ADRA1B ADRA2C AKT1 AURKA AXL BRD2 BRD3 BRD4 CASP1 CASP8 CCR1 CDK2 CFD CHEK1 CREBBP CTSK CTSL CTSS CYP11B1 CYP11B2 CYP17A1 CYP19A1 DRD3 DRD4 DYRK1A EGFR EIF2AK3 F10 F2 FAP FKBP1A FLT3 GCGR GRM5 HCRTR2 HRH2 HSD11B1 HSP90AB1 HTR1D HTR2A HTR7 ICMT IMPDH2 JAK1 JAK2 JAK3 JUN KCNA5 KCNH2 KCNK3 KDM1A KIF11 LRRK2 MAOA MAP2K1 MAPK14 MDM2 MERTK MME MMP1 MMP13 MMP14 MMP2 MMP3 MMP8 MTNR1A NLRP3 NPY5R NTRK1 OPRL1 P2RX3 P2RX7 PARP1 PDE10A PDE1C PDE2A PDE4B PER2 PIK3CA PIM1 PIM3 PLEC PRKDC PRSS1 PTGS1 PYGL RPS6KA3 TNK2 TYK2 TYRO3

Column: 41598_2025_33214_MOESM1_ESM.xlsx-neoschaftoside-Common_name
Genes (89): AAK1 ABCB1 ABL1 ACHE AKR1B1 ALOX5 CA12 CA7 CAMK2A CAMK2B CAMK2D CAMK2G CAMK4 CDK1 CDK13 CDK2 CDK4 CDK5 CDK6 CDK7 CDK9 CDKL5 CILK1 CLK1 CLK2 CLK3 CSF1R CSNK1A1 CSNK1G1 DSTYK DYRK1A EGFR EPHA2 EPHA5 ERBB4 F10 FLT3 FRK GRK7 GSK3A GSK3B HIPK4 IKBKE IRAK1 IRAK4 JAK2 JAK3 KIT LRRK2 MAK MAP2K3 MAP2K4 MAP3K10 MAP3K9 MAPK10 MAPK8 MKNK2 PDGFRA PHKG1 PHKG2 PIM1 PIP4K2C PIP5K1C PKN1 PLK4 PRKAA1 PRKACA PRKCB PRKCG PRKCQ PRKCZ PRKD1 PRKD3 PYGM ROCK1 ROCK2 RPS6KA1 RPS6KA2 RPS6KA3 RPS6KA4 RPS6KA5 SLC29A1 SLC5A2 SQLE STK17B TAOK2 TP53 TYK2 VRK2

Column: 41598_2025_33214_MOESM1_ESM.xlsx-niloticin-Common_name
Genes (94): ABL1 AGTR1 AKR1C1 AKR1C2 AKR1C3 AKT1 ALOX5AP APP AR AURKA AURKAIP1 AURKB AVPR1A BACE1 BCHE C5AR1 CCKBR CCR1 CDC7 CDK2 CES2 CHUK CNR1 CNR2 CYP17A1 CYP19A1 CYP24A1 CYP27B1 CYP51A1 EGFR ESR2 F10 F2R FAAH GC HCRTR2 HMGCR HPGDS HSD11B1 HSD11B2 HSD17B2 KCNA3 KCNA5 KDR KIT LIMK1 MAP3K14 MAPK13 MAPK14 MAPK8 MAPK9 MDM2 MDM4 MTNR1A MTNR1B MTOR NLRP3 NOS2 NPC1L1 NR1H2 NR1H3 NR3C1 NR3C2 OPRD1 P2RX3 PDE10A PGR PIM1 PIM3 POLA1 PREP PRKCA PRKCD PRKCQ PTGES PTGIR PTGS2 PTPN1 PTPN6 PYGL PYGM RET ROCK1 ROCK2 SHBG SIGMAR1 SLC16A1 SLC6A3 STS TACR1 TBXA2R TBXAS1 TEK TTK

Column: 41598_2025_33214_MOESM1_ESM.xlsx-p-coumaric_acid-Common_name
Genes (98): AKR1B1 AKR1B10 AKR1C1 AKR1C2 AKR1C3 AKR1C4 ALDH2 ALOX5 ALPL APP CA1 CA12 CA13 CA14 CA2 CA3 CA4 CA5A CA5B CA6 CA7 CA9 CAPN1 CAPN2 CLK1 CPA1 CTBP2 CYP1A2 CYP1B1 CYP2C19 CYP2C9 CYP3A4 DAO DYRK1A DYRK1B EEF2K EGFR EIF2AK2 ELANE ERBB2 ESR1 ESR2 F3 FBP1 FOLH1 FTO FYN GPR17 GSK3B HCAR2 HSD11B1 HSD17B1 HSD17B2 IDO1 KDM2A KDM3A KDM4A KDM4C KDM4E KDM6B KMO LCK MAOB MAPK1 MET MIF MMP1 MMP2 MMP9 NFE2L2 NGFR NQO2 PGR PIK3CA PIK3CB PLCG1 PRKCQ PRMT1 PTGER2 PTGER3 PTGER4 PTGS1 PTGS2 PTK2B PTPN1 RARB RELA SLC16A1 SLC6A2 SRC SRD5A2 STAT3 SYK TLR4 TLR9 TPMT TRPA1 TUBB1

Column: 41598_2025_33214_MOESM1_ESM.xlsx-piscidinol_a-Common_name
Genes (97): ABL1 ACHE ACP1 ADORA3 AKR1B10 ALOX5 AR AURKAIP1 AURKB BACE1 BCHE CD81 CDC25A CDC25B CES1 CES2 CHRM2 CHUK CNR1 CYP17A1 CYP19A1 CYP24A1 CYP2C19 CYP51A1 EGFR ESR1 ESR2 F10 FAAH FABP1 FABP3 FABP4 FABP5 FDFT1 FFAR1 G6PD HCRTR1 HCRTR2 HDAC1 HDAC2 HMGCR HSD11B1 HSD11B2 HSD17B3 IDO1 JAK1 LTB4R MAP2 MAPK14 MAPK3 MTNR1A MTNR1B NOS2 NPC1L1 NR1H3 NR1I2 NR1I3 NR3C1 NR3C2 PDE4D PGR PIM1 PIM3 PLA2G1B POLB PPARA PPARD PPARG PREP PRKCB PRKCH PTGER2 PTGES PTGIR PTGS1 PTGS2 PTPN1 PTPN11 PTPN2 PTPN6 PTPRF RORA RORC SCD SERPINA6 SHBG SIGMAR1 SLC6A2 SLC6A3 SLC6A4 SMO SRD5A1 SRD5A2 TERT TNF TOP2A TRPV1

Column: 41598_2025_33214_MOESM1_ESM.xlsx-Quassin-Common_name
Genes (89): ACHE AKR1B1 AKR1C1 AKR1C2 ALPL AR AVPR1A BAZ2B BRD4 BRPF1 CAMK2D CAPN1 CDK9 CES2 CMA1 CPT1A CREBBP CSF1R CTRC CTSB CTSC CTSG CTSK CTSL CTSS CYP17A1 CYP19A1 CYP2C19 EPHX2 ERBB2 F2 FAP GABRA1 GABRA5 GRM5 HCRTR1 HCRTR2 HRH4 HSD11B1 HSD11B2 HSD17B2 HTR2A HTR2B HTR2C JAK1 JAK2 JAK3 JUN KCNK3 KCNK9 LRRK2 MAPK10 MAPK14 MAPK8 MKNK1 MMP1 MMP3 MTNR1A MTNR1B NOS2 NOS3 NR1H4 NR3C1 NR3C2 P2RX7 PABPC1 PARP1 PDE11A PGR PIK3C2A PIK3C2B PIK3CA PIK3CB PIK3CD PIK3CG PLA2G2A PLEC PPIA PRKDC PROKR1 PRSS1 PTK6 PTPN1 PTPN2 PYGL RIPK1 SCN10A SERPINA6 TYMS

Column: 41598_2025_33214_MOESM1_ESM.xlsx-rutin-Common_name
Genes (99): ABCG2 ACHE ADORA1 ADORA2A ADORA3 ADRA2A ADRA2C AKR1B1 ALDH2 ALOX12 ALOX15 ALOX5 APP AURKB AVPR2 CA1 CA12 CA13 CA14 CA2 CA3 CA4 CA6 CA7 CA9 CAMK2B CCR1 CD38 CDK1 CHEK1 CHEK2 CSNK2A1 CXCR1 CYP19A1 CYP1B1 DAPK1 DRD4 EGFR ESR1 F10 F2 FLT3 GLO1 GPR35 GSK3B HSD17B2 HSP90AB1 IGF1R IL2 INSR KCNA3 KCNH2 KDM4E KDR KISS1R MAOA MAPT MCL1 MET MMP13 MMP2 MMP3 MMP9 MPO MYLK NEK2 NMUR2 NOX4 NQO2 PDE5A PIK3CG PIK3R1 PIM1 PKN1 PLG PLK1 PRKACA PRKCA PRKCB PRKCD PRKCE PRKCG PRKCH PRKCZ PTGS2 PTK2 PYGL RPS6KA3 SERPINE1 SLC29A1 SQLE SYK TDP1 TERT TNF TOP2A TP53 VCP XDH

Column: 41598_2025_33214_MOESM1_ESM.xlsx-shionone-Common_name
Genes (100): ACACB ACP1 ADCY10 AKR1B10 AKT1 AR AURKB AVPR1A AVPR2 C5AR1 CCR2 CCR5 CNR1 CSF1R CTSD CTSK CTSL CTSV CXCR3 CYP17A1 CYP19A1 CYP2C9 CYP51A1 EPHX1 EPHX2 FAAH FABP1 FABP3 FABP4 FABP5 FASN G6PD GNRHR GRIA2 HCRTR1 HCRTR2 HMGCR HPGD HPGDS HSD11B1 HSD17B3 HSD17B7 HSD3B1 ICMT KDR KIT MAPK13 MAPK14 MCHR1 MDM2 MDM4 MMP1 MOGAT2 MTNR1A MTNR1B NPC1L1 NPY1R NPY5R NR1I2 NR1I3 NR3C1 NR3C2 OPRD1 OPRM1 OXTR PARP1 PDE10A PGR PLA2G1B POLB PPARA PPARD PPARG PREP PTAFR PTGES PTGS1 PTGS2 PTPN1 PTPN2 PTPN6 PTPRF RORC S1PR3 SCN5A SCN9A SERPINA6 SHBG SIGMAR1 SRD5A1 SRD5A2 TACR1 TAOK1 TDP1 TEK TERT TOP1 TRPA1 TRPV1 TSPO

Column: 41598_2025_33214_MOESM1_ESM.xlsx-Sinapaldehyde-Common_name
Genes (91): ABCB1 ABCG2 ADAM17 ADCY5 ADRA2A ADRA2B ADRA2C AHR AKR1B1 ALK ALOX5 APP BACE1 BCL2 CA1 CA12 CA14 CA2 CA5A CA5B CA6 CA7 CA9 CSF1R CYP19A1 CYP1A1 CYP1A2 CYP1B1 DAO ECE1 EGFR EPHX1 ESR1 FBP1 FLT3 GABRA1 GABRA5 GLO1 GSK3A GUSB HDAC4 HDAC7 HMGCR HSD11B1 HSP90AA1 IMPDH1 IMPDH2 KCNMA1 MAOA MAOB MAPK8 MAPK9 MET METAP1 MMP1 MMP12 MMP13 MMP14 MMP16 MMP2 MMP3 MMP7 MMP8 MMP9 MYLK NAT1 NEK1 NFE2L2 NISCH NOTUM NQO2 PARP1 PARP2 PDE5A PIM1 PIM2 PIM3 PTGES PTGS1 PTGS2 PTPN1 RELA SLC22A12 SLC9A1 STAT3 TDP2 TRPM8 TTR TUBB1 TUBB3 TYMP

Column: 41598_2025_33214_MOESM1_ESM.xlsx-Syringaresinol-Common_name
Genes (100): ADORA2A ADORA2B ADORA3 ADRA2A ADRA2B ALOX12 ALOX15 ALOX5 ALPL AURKA BACE2 BDKRB1 BMP1 BRD4 CA14 CDC7 CDK1 CDK2 CHEK1 CHRM4 CNR1 CNR2 CSF1R CYP2C19 CYP2C9 CYP3A4 DHFR DPP4 DPP7 DPP8 ECE1 ERBB2 F9 FFAR1 GPR142 GSK3A GSK3B HDAC1 HDAC10 HDAC11 HDAC2 HDAC3 HDAC4 HDAC5 HDAC6 HDAC7 HDAC8 HDAC9 HIF1A HRH3 JAK1 JAK2 KMO LYPLA1 LYPLA2 MAPK9 MCL1 MME MMP1 MMP10 MMP8 MTOR NOS2 NR1H2 NR1H3 NR3C1 OPRM1 P2RX3 PCNA PDE5A PDK1 PIK3C2B PIK3CA PIK3CG PIM1 PLA2G7 PNP PRSS1 PRSS3 PTAFR PTGER3 ROCK2 SCN5A SCN9A SERPINE1 SHBG SLC5A2 SLC5A4 SLC6A2 SLC6A3 SLC6A4 SOAT1 SOAT2 SSTR5 TACR1 TARS1 TDP1 TOP1 TTR WEE1

Column: 41598_2025_33214_MOESM3_ESM.xlsx-Sheet1-Symbol
Genes (709): ABCA1 ABCA3 ABCB1 ABCC1 ABCC2 ABCC4 ABCG2 ABL1 ABRAXAS1 ACE ACTA2 ACTB ACVR1B ADAR ADGRB3 AGO2 AHR AIP AKT1 AKT2 AKT3 ALB ALDH1A1 ALDH2 ALDOA ALK ALOX5 ANGPT2 ANXA2 AOPEP APC APEX1 AR ARAF AREG ARID1A ATM ATR ATRX AURKA AURKB AXIN1 AXIN2 AXL B2M BAD BAK1 BAP1 BARD1 BAX BCAR1 BCL10 BCL2 BCL2L1 BCL2L11 BCL6 BCR BID BIRC2 BIRC3 BIRC5 BIVM-ERCC5 BLACAT1 BLM BMI1 BMP2 BMP4 BMP6 BMPR1A BMPR2 BRAF BRCA1 BRCA2 BRD4 BRIP1 BUB1 BUB1B C11orf65 CADM1 CALR CASP10 CASP3 CASP8 CASP9 CASR CAV1 CBL CBS CCL2 CCL5 CCN2 CCNA2 CCNB1 CCND1 CCND2 CCND3 CCNE1 CCR2 CD24 CD274 CD28 CD36 CD4 CD40 CD40LG CD44 CD82 CD8A CDC25A CDC25C CDC42 CDC73 CDH1 CDH2 CDK1 CDK12 CDK2 CDK4 CDK6 CDKN1A CDKN1B CDKN1C CDKN2A CDKN2B CDKN2C CDKN3 CEACAM3 CEACAM5 CEBPA CFLAR CFTR CHD1 CHEK1 CHEK2 CHGA CHRNA3 CHRNA5 CHUK CKS1B CLPTM1L COL1A1 COL3A1 COMT COPA CREB1 CREBBP CRP CSF1 CSF1R CSF2 CSF3 CTAG1B CTAG2 CTCF CTLA4 CTNNA1 CTNNB1 CTSB CTSD CUL1 CXCL12 CXCL8 CXCR4 CYCS CYP17A1 CYP19A1 CYP1A1 CYP1A2 CYP1B1 CYP2A6 CYP2D6 CYP2E1 CYP3A4 DAPK1 DCC DCTN5 DDB2 DDR1 DDR2 DHFR DICER1 DKC1 DKK1 DLC1 DLEC1 DNMT1 DNMT3A DNMT3B DPYD DROSHA DSP E2F1 EDN1 EGF EGFR ELAC2 ELANE ELAVL1 ELN EML4 ENG ENO1 ENO2 EP300 EPAS1 EPCAM EPHA2 EPHA3 EPHA5 EPHB2 EPHB4 EPHX1 ERBB2 ERBB3 ERBB4 ERCC1 ERCC2 ERCC3 ERCC4 ERCC5 ERCC6 ERG ESR1 ESR2 ETS1 ETV4 ETV6 EWSR1 EXO1 EXT1 EXT2 EZH2 FAM13A FANCA FANCC FANCD2 FANCE FANCF FANCG FANCI FANCL FANCM FAS FASLG FASN FBN1 FBXW7 FGF10 FGF2 FGF3 FGF7 FGFR1 FGFR2 FGFR3 FGFR4 FH FHIT FLCN FLT1 FLT3 FLT4 FN1 FOS FOXA1 FOXF1 FOXM1 FOXO1 FOXO3 FOXP3 FSTL1 GADD45A GALNT12 GAPDH GATA2 GATA3 GDF15 GJA1 GLI1 GNA11 GNAQ GNAS GPC3 GPSM2 GRB2 GREM1 GRM8 GRP GSK3B GSN GSTM1 GSTM3 GSTP1 GSTT1 HDAC1 HDAC9 HFE HGF HIF1A HLA-A HLA-B HLA-DQB1 HLA-DRB1 HMGA2 HMGB1 HMMR HMOX1 HNF1A HNF1B HOXB13 HRAS HSP90AA1 HSPA4 HSPA5 HSPB1 ICAM1 IDH1 IDH2 IFNA1 IFNG IGF1 IGF1R IGF2 IGF2R IGFBP3 IKBKB IL10 IL13 IL17A IL18 IL1A IL1B IL1RN IL2 IL2RA IL3 IL33 IL4 IL6 IL6R IL7R ING1 IQANK1 IRF1 IRS1 ITGA3 ITGAV ITGB1 JAK1 JAK2 JAK3 JUN KDM3A KDM4B KDM6A KDR KEAP1 KIT KITLG KLF4 KLF6 KLK3 KLLN KMT2A KMT2C KMT2D KRAS KRT18 KRT19 KRT20 KRT5 KRT7 KRT8 LAMA5 LAMC2 LDLR LEP LGALS3 LIG1 LIG4 LMNA LOX LRP1B LRRC56 LZTR1 MAD1L1 MAP2K1 MAP2K2 MAP2K4 MAP3K1 MAP3K8 MAPK1 MAPK10 MAPK14 MAPK3 MAPK8 MARS1 MAX MBD4 MBL2 MC1R MCC MCL1 MDM2 MDM4 MED1 MEN1 MET MGMT MIF MITF MKI67 MLH1 MLH3 MMP1 MMP14 MMP2 MMP3 MMP7 MMP9 MPO MRE11 MSH2 MSH3 MSH6 MSLN MSMB MSR1 MT-CYB MTHFR MTOR MTR MUC1 MUC16 MUC2 MUC4 MUC5AC MUC5B MUC6 MUTYH MVP MXI1 MXRA5 MYB MYC MYCL MYCN MYD88 NAT2 NBN NCAM1 NCOA3 NCOR1 NF1 NF2 NFE2L2 NFKB1 NFKBIA NKX2-1 NME1 NOS2 NOTCH1 NOTCH2 NOTCH3 NPM1 NQO1 NRAS NRG1 NRP1 NSD1 NTHL1 NTRK1 NTRK2 NTRK3 ODC1 OGG1 PAK4 PALB2 PALLD PARN PARP1 PAX5 PBRM1 PCNA PDCD1 PDCD1LG2 PDE10A PDGFB PDGFRA PDGFRB PDPN PGBD3 PGR PHB1 PHOX2B PIK3CA PIK3CB PIK3CD PIK3CG PIK3R1 PIK3R2 PKHD1 PKM PLA2G2A PLAU PLAUR PLCG1 PLG PLK1 PMS1 PMS2 POLD1 POLE POLK POSTN POT1 POU5F1 PPARG PPM1D PPP2R1A PPP2R1B PPP2R2A PRF1 PRKACA PRKAR1A PRKCA PRKDC PRKN PROM1 PTCH1 PTEN PTGS2 PTHLH PTK2 PTK2B PTPN11 PTPN3 PTPRC PTPRD RAC1 RAD50 RAD51 RAD51B RAD51C RAD51D RAD54L RAF1 RARA RARB RASSF1 RB1 RB1CC1 RECK RECQL RECQL4 RELA RET RHBDF2 RHOA RIOX2 RIPK1 RNASEL RNF43 ROBO1 ROS1 RPS20 RPS6KB1 RRM1 RTEL1 RUNX1 RUNX1T1 RUNX3 RXRA S100A4 SCGB1A1 SCUBE3 SDHA SDHAF2 SDHB SDHC SDHD SEPTIN9 SERPINA1 SERPINB3 SERPINE1 SETD2 SEZ6L SF3B1 SFTPA1 SFTPA2 SFTPB SFTPC SFTPD SHC1 SHH SIRT1 SKP2 SLC19A1 SLC2A1 SLC34A2 SLC67A1 SLMAP SLX4 SMAD2 SMAD3 SMAD4 SMAD7 SMARCA4 SMARCB1 SMARCE1 SMO SMPD1 SNAI1 SNAI2 SOCS1 SOCS3 SOD1 SOD2 SOS1 SOX2 SOX9 SP1 SPARC SPINK1 SPOP SPP1 SRA1 SRC SRGAP1 STAT1 STAT3 STAT5A STAT5B STAT6 STK11 STK4 STN1 SUFU TCF3 TCF7 TCF7L2 TERT TET2 TFF1 TFRC TGFA TGFB1 TGFB2 TGFBR1 TGFBR2 TGFBR3 THADA THBS1 TIMP1 TIMP2 TIMP3 TINCR TINF2 TLR2 TLR4 TMEM127 TMPRSS2 TNF TNFRSF10B TNFRSF1A TNFRSF1B TNFRSF8 TNFSF10 TOE1 TOP1 TOP2A TP53 TP53BP1 TP63 TP73 TPX2 TRIM24 TRRAP TSC1 TSC2 TSG101 TSHR TUBB3 TUG1 TWIST1 TYMP TYMS U2AF1 VDR VEGFA VEGFC VEGFD VHL VIM WEE1 WNT5A WRAP53 WRN WT1 WWOX XIAP XPA XPC XRCC1 XRCC2 XRCC3 YAP1 ZEB1 ZEB2 ZFHX3
